Paper: PMC8560898
Source: Rummagene, which extracts columns of genes from supplementary tables. Genes are given as human symbols even where the study used another organism, and not in the table's order.

Column: DataSheet1.docx-2-C3
Caption: Click here for additional data file
Genes (9): BBS9, C7, C9, CDK5RAP1, CDK5RAP2, IFIT1, PLAC8, POLR3H, TBL1XR1

Column: DataSheet1.docx-2-C39
Caption: Click here for additional data file
Genes (9): BBS9, C4A, C6, NUCLEOLIN, POLR3E, POLR3F, POLR3G, POLR3H, TBL1XR1

Column: DataSheet1.docx-5-C13
Caption: Click here for additional data file
Genes (8): C9, CDK5RAP1, CDK5RAP2, IFIT1, PLAC8, POLR3H, SUPT20H, TBL1XR1

Column: DataSheet1.docx-5-C40
Caption: Click here for additional data file
Genes (8): BBS9, C12orf57, C4A, CKLF, POLR3E, POLR3G, POLR3H, TBL1XR1

Column: DataSheet1.docx-6-C55
Caption: Click here for additional data file
Genes (5): C4A, C7, MIEN1, NUCLEOLIN, POLR3F

Column: DataSheet1.docx-6-C53
Caption: Click here for additional data file
Genes (6): C5, C6, CD82, POLR3E, POLR3G, TBL1XR1

Column: DataSheet1.docx-8-C20
Caption: Click here for additional data file
Genes (7): BBS9, C12orf57, C7, C9, PLAC8, POLR3H, SUPT20H

Column: DataSheet1.docx-8-C13
Caption: Click here for additional data file
Genes (8): C3, C4A, C5, C6, C7, NUCLEOLIN, PLAC8, TBL1XR1

Column: DataSheet1.docx-8-C8
Caption: Click here for additional data file
Genes (8): C12orf57, C2, C3, C4A, C5, C7, NUCLEOLIN, TBL1XR1

Column: DataSheet1.docx-10-C14
Caption: Click here for additional data file
Genes (5): BBS9, C6, C9, POLR3H, SUPT20H

Column: DataSheet1.docx-10-C8
Caption: Click here for additional data file
Genes (10): C12orf57, C2, C3, C4A, C5, C9, NUCLEOLIN, POLR3H, SUPT20H, TBL1XR1

Column: DataSheet1.docx-10-C7
Caption: Click here for additional data file
Genes (8): C12orf57, C2, C3, C4A, C5, NUCLEOLIN, PLAC8, TBL1XR1

Column: DataSheet1.docx-10-C6
Caption: Click here for additional data file
Genes (9): C3, C4A, C6, C7, C9, NUCLEOLIN, PLAC8, POLR3H, PSMD1
